Paper: PMC8273439
Source: Rummagene, which extracts columns of genes from supplementary tables. Genes are given as human symbols even where the study used another organism, and not in the table's order.

Column: Data_Sheet_1.xlsx-Sup_Table_3_Results_regions-Unnamed_9
Caption: differential methylation analysis on 755,636 probes. We identified 2,873 DMPs at q-value < 0.10 (**Supplementary Table 1**)  Click here for additional data file
Genes (330): ABCG1 ABL1 ACACA ADAD2 ADCK2 ADD2 AKAP1 AKIP1 ALG6 AP1G1 AP2A2 ARFRP1 ARG2 ARHGAP12 ASPG ASTE1 ATAD3A ATP5ME ATP5MK ATP6V0C ATXN3 ATXN7 AVPI1 B3GALT4 B4GALNT1 B4GALT4 BACH2 BCAR3 BEND6 BLTP3B BOLA3 BRD2 BSN BTBD3 C12orf75 C1orf122 C21orf91 CABP7 CACNA1G CAGE1 CANX CARHSP1 CBARP CCDC18 CCND2 CCPG1 CD59 CD63 CD81 CDKN1C CDKN2AIP CDS1 CEP78 CHAC1 CIBAR1 CLOCK CMPK2 COL11A2 COPG2 CPEB3 CPLANE1 CRELD2 CREM CRIM1 CSNK1D CTNS CTPS1 CYFIP1 DBN1 DDX28 DDX51 DELE1 DEPDC4 DGCR6 DHX16 DIO3 DIP2A DLG1 DLL4 DLX2 DNAH10 DNMT3A DPY19L3 DXO EEF1D EFHD1 EIF5 ELOVL7 ENDOV ENKD1 ENO1 ENTPD6 ERC1 ERCC1 ERLEC1 ESRP1 ETAA1 ETNK2 EZR FAM131B FAM133B FAM163A FBLIM1 FBRSL1 FBXO31 FGFR3 FNDC3B FNDC4 FTH1 GATA5 GFI1 GGA1 GNAS GOLPH3 GPAA1 GPR6 GYG1 H3C11 HDAC11 HDAC4 HECTD4 HENMT1 HERPUD2 HES4 HIC1 HIF1A HOMER3 HSD11B1L HSPE1 HYI IER3 IL12B IL1RAP INTS6 IPO13 ISM1 ITIH1 JAM2 JMJD6 KCNAB2 KCNC2 KCNK4 KCTD12 KDM4B KDSR KEAP1 KIAA0232 KIAA1328 KIF17 KIF2A KIFC1 KLF10 KPNA4 KRAS KRTCAP2 LACTB2 LARP1B LATS2 LMNTD2 LMO1 LRP11 LSM14A LYSET MAML1 MANEAL MAP1LC3B MAP3K11 MAP3K8 MAP3K9 MAP4 MAPK4 MAPK8IP3 MATK MATN3 MAX MCAM MCL1 MDN1 MELTF MLST8 MMD MOCS2 MPPE1 MRPS24 MRTFA MTA1 MTIF3 MTREX MUTYH MYBL1 MYO9B NAA60 NACC2 NANP NECTIN3 NEURL1 NMUR1 NOBOX NPAS2 NRBP1 NUDT21 OAZ1 ONECUT2 OSBP2 OSGIN2 OTX1 PAWR PAX6 PCED1A PDCD2 PDLIM2 PDP1 PEMT PEX10 PHF21B PIAS4 PIGV PITPNC1 PNPLA7 POC1B POLDIP2 POLG PPAT PPP1R18 PPP3CC PPP4C PPP4R4 PPP6R1 PRKRA PRPF31 PRR3 PTBP3 PTEN PTGES3 PTPRF PYCR1 R3HDM4 RANGAP1 RASA3 RASGEF1A RCOR3 RET RGL2 RHEB RMC1 RMND5B RNF103 RNF39 RNPS1 RPL18 RPS6KA2 SACK1D SAFB2 SAMM50 SEZ6L2 SHCBP1 SIK2 SIPA1L3 SIX2 SLBP SLC30A1 SLC39A1 SLC4A7 SMAD4 SOCS2 SORBS3 SOX18 SPATA2 SPINT1 SPMIP10 SPRTN SREK1 SSX2IP ST3GAL1 STARD7 STK10 SYT2 TAP1 TAPBP TARBP2 TAX1BP3 TCEA3 TCF7 TERB1 TERT TFEB TGFA THRB THSD7B TIPARP TMCC2 TMEM179B TMEM203 TMEM60 TMOD2 TOB1 TPI1 TPST1 TRDMT1 TRIM25 TRIM26 TRIM27 TSPO TYK2 ULK1 USP42 VARS1 VCL VDAC1 VDAC2 VMP1 WBP4 WDFY3 WDR82 WSCD2 XKR6 YWHAG ZBTB14 ZC2HC1A ZC3H14 ZFP36L2 ZMIZ2 ZMYND11 ZNF101 ZNF174 ZNF34 ZNF530 ZNF544 ZNF641 ZNF852

Column: fphys-12-660906.nxml--Gene
Caption: PTPN11, RALA, RAP1A, RAP1B, RASA3 (five significant CpG sites), RASSF1, RELA, RGL2, and RIN1 (**Table 2**)  Significant CpG sites associated with HIF and RAS pathwaysANGPT1CREBBPCUL2HIF1AHK1HMOX1PDK1PIK3R3PLCG1PRKCGRELASTAT3ABL1EFNA3FGFR1GAB1GNB1GNB3GNB4GRB2KITLGKRASMAPK10PAK1PAK2PDGFAPTPN11RALARAP1ARAP1BRASA3RASSF1RGL2RIN1
Genes (34): ABL1 ANGPT1 CREBBP CUL2 EFNA3 FGFR1 GAB1 GNB1 GNB3 GNB4 GRB2 HIF1A HK1 HMOX1 KITLG KRAS MAPK10 PAK1 PAK2 PDGFA PDK1 PIK3R3 PLCG1 PRKCG PTPN11 RALA RAP1A RAP1B RASA3 RASSF1 RELA RGL2 RIN1 STAT3
